Paper: PMC8327778
Gene lists read by software from the paper's tables and supplementary files (Rummagene). Names were converted to human gene symbols, whatever the organism studied; row order is not kept.

Column: Table_6.xlsx-Sheet1-geneNames
Caption: Click here for additional data file
Genes (770): ABL1 ACAD9 ACVR1B ACVR1C ACVR2A AFDN AGK AKT1 AKT2 AKT3 ALK ALKBH2 ALKBH3 AMER1 AMH AMMECR1L ANGPT1 APC APH1B AR ARID1A ARID1B ARID2 ARMH3 ARNT2 ASXL1 ATM ATR ATRX AXIN1 AXIN2 B2M BAD BAIAP3 BAMBI BAP1 BAX BCL2 BCL2A1 BCL2L1 BCOR BDNF BID BIRC3 BIRC7 BMP2 BMP4 BMP5 BMP6 BMP7 BMP8A BMPR1B BNIP3 BRAF BRCA1 BRCA2 BRIP1 CACNA1C CACNA1D CACNA1E CACNA1G CACNA1H CACNA2D1 CACNA2D2 CACNA2D3 CACNA2D4 CACNB2 CACNB3 CACNB4 CACNG1 CACNG4 CACNG6 CALML3 CALML5 CALML6 CAMK2B CAPN2 CARD11 CASP10 CASP12 CASP3 CASP7 CASP8 CASP9 CBL CBLC CC2D1B CCNA1 CCNA2 CCNB1 CCNB3 CCND1 CCND2 CCND3 CCNE1 CCNE2 CCNO CCR7 CD14 CD19 CD40 CDC14A CDC14B CDC25A CDC25B CDC25C CDC6 CDC7 CDH1 CDK2 CDK4 CDK6 CDKN1A CDKN1B CDKN1C CDKN2A CDKN2B CDKN2C CDKN2D CEBPA CEBPE CHAD CHEK1 CHEK2 CHUK CIC CLCF1 CNOT10 CNOT4 CNTFR COG7 COL11A1 COL11A2 COL1A1 COL1A2 COL24A1 COL27A1 COL2A1 COL3A1 COL4A3 COL4A4 COL4A5 COL4A6 COL5A1 COL5A2 COL6A6 COMP CREB3L1 CREB3L3 CREB3L4 CREB5 CREBBP CRLF2 CSF1R CSF2 CSF3 CSF3R CTNNB1 CUL1 CXCL8 CXXC4 CYLD DAXX DDB2 DDIT3 DDIT4 DDX50 DHX16 DKK1 DKK2 DKK4 DLL1 DLL3 DLL4 DNAJC14 DNMT1 DNMT3A DTX1 DTX3 DTX4 DUSP10 DUSP2 DUSP4 DUSP5 DUSP6 DUSP8 E2F1 E2F5 EDC3 EFNA1 EFNA2 EFNA3 EFNA5 EGF EGFR EIF2B4 EIF4EBP1 ENDOG EP300 EPHA2 EPO EPOR ERBB2 ERCC2 ERCC3 ERCC6 ETS2 ETV1 ETV4 ETV7 EYA1 EZH2 FAAP24 FANCA FANCB FANCC FANCE FANCF FANCG FANCL FAS FASLG FBXW7 FCF1 FEN1 FGF1 FGF10 FGF11 FGF12 FGF13 FGF14 FGF16 FGF17 FGF18 FGF19 FGF2 FGF20 FGF21 FGF22 FGF23 FGF3 FGF4 FGF5 FGF6 FGF7 FGF8 FGF9 FGFR1 FGFR2 FGFR3 FGFR4 FLNA FLNC FLT1 FLT3 FN1 FOS FOSL1 FOXL2 FOXO4 FST FUBP1 FUT8 FZD10 FZD2 FZD3 FZD7 FZD8 FZD9 GADD45A GADD45B GADD45G GAS1 GATA1 GATA2 GATA3 GDF6 GHR GLI1 GLI3 GNA11 GNAQ GNAS GNG12 GNG4 GNG7 GNGT1 GPATCH3 GPC4 GRB2 GRIA3 GRIN1 GRIN2A GRIN2B GSK3B GTF2H3 GZMB H2AX H3-3A H3-5 H3C10 H3C2 H3C8 HDAC1 HDAC10 HDAC11 HDAC2 HDAC3 HDAC4 HDAC5 HDAC6 HELLS HES1 HES5 HGF HHEX HHIP HMGA1 HMGA2 HNF1A HOXA10 HOXA11 HOXA9 HPGD HRAS HSP90B1 HSPA1A HSPA2 HSPA6 HSPB1 IBSP ID1 ID2 ID4 IDH1 IDH2 IFNA17 IFNA2 IFNA7 IFNG IGF1 IGF1R IGFBP3 IKBKB IKBKG IL10 IL11 IL11RA IL12A IL12B IL12RB2 IL13 IL13RA2 IL15 IL19 IL1A IL1B IL1R1 IL1R2 IL1RAP IL20RA IL20RB IL22RA1 IL22RA2 IL23A IL23R IL24 IL2RA IL2RB IL3 IL3RA IL5RA IL6 IL6R IL7 IL7R INHBA INHBB IRAK2 IRAK3 IRS1 ITGA2 ITGA3 ITGA6 ITGA7 ITGA8 ITGA9 ITGB3 ITGB4 ITGB6 ITGB7 ITGB8 JAG1 JAG2 JAK1 JAK2 JAK3 JUN KAT2B KDM5C KDM6A KIT KITLG KLF4 KMT2C KMT2D KRAS LAMA1 LAMA3 LAMA5 LAMB3 LAMB4 LAMC2 LAMC3 LAT LEF1 LEFTY1 LEFTY2 LEP LEPR LFNG LIF LIFR LIG4 LRP2 LTBP1 MAD2L2 MAML2 MAP2K1 MAP2K2 MAP2K4 MAP2K6 MAP3K1 MAP3K12 MAP3K13 MAP3K14 MAP3K20 MAP3K5 MAP3K8 MAPK1 MAPK10 MAPK12 MAPK3 MAPK8 MAPK8IP1 MAPK8IP2 MAPK9 MAPT MCM2 MCM4 MCM5 MCM7 MDC1 MDM2 MECOM MED12 MEN1 MET MFNG MGMT MLF1 MLH1 MLLT3 MMP3 MMP7 MMP9 MNAT1 MPL MPO MRM2 MRPS5 MSH2 MSH6 MTMR14 MTOR MUTYH MYB MYC MYCN MYD88 NASP NBN NCOR1 NF1 NF2 NFATC1 NFE2L2 NFKB1 NFKBIA NFKBIZ NGF NGFR NKD1 NODAL NOG NOL7 NOS3 NOTCH1 NOTCH2 NOTCH3 NPM1 NPM2 NR4A1 NR4A3 NRAS NSD1 NSD2 NSD3 NTF3 NTHL1 NTRK1 NTRK2 NUBP1 NUMBL NUPR1 OSM PAK3 PAK5 PAX3 PAX5 PAX8 PBRM1 PBX1 PBX3 PCK1 PCNA PDGFA PDGFB PDGFC PDGFD PDGFRA PDGFRB PGF PHF6 PIAS1 PIK3CA PIK3CB PIK3CD PIK3CG PIK3R1 PIK3R2 PIK3R3 PIK3R4 PIK3R5 PIM1 PITX2 PKMYT1 PLA1A PLA2G10 PLA2G2A PLA2G3 PLA2G4A PLA2G4C PLA2G4E PLA2G4F PLA2G5 PLAT PLAU PLCB1 PLCB4 PLCE1 PLCG2 PLD1 PML POLB POLD1 POLD4 POLE2 POLR2D POLR2H POLR2J PPARG PPARGC1A PPP2CB PPP2R1A PPP2R2B PPP2R2C PPP3CA PPP3CB PPP3CC PPP3R1 PPP3R2 PRDM1 PRKAA2 PRKACA PRKACB PRKACG PRKAR1B PRKAR2A PRKAR2B PRKCA PRKCB PRKCG PRKDC PRKX PRL PRLR PRMT8 PROM1 PRPF38A PTCH1 PTCRA PTEN PTPN11 PTPN5 PTPRR PTTG2 RAC1 RAC2 RAC3 RAD21 RAD50 RAD51 RAD52 RAF1 RASA4 RASAL1 RASGRF1 RASGRF2 RASGRP1 RASGRP2 RB1 RBM45 RBX1 RELA RELN RET RFC3 RFC4 RHOA RIN1 RNF43 RPA3 RPS27A RPS6KA5 RPS6KA6 RRAS2 RUNX1 RUNX1T1 RXRG SAP130 SETBP1 SETD2 SF3A3 SF3B1 SFN SFRP1 SFRP2 SFRP4 SGK2 SHC1 SHC2 SHC3 SHC4 SIN3A SIRT4 SIX1 SKP1 SKP2 SLC4A1AP SMAD2 SMAD3 SMAD4 SMAD9 SMARCA4 SMARCB1 SMC1A SMC1B SMC3 SMO SOCS1 SOCS2 SOCS3 SOS1 SOS2 SOST SOX17 SOX9 SP1 SPOP SPP1 SPRY1 SPRY2 SPRY4 SRSF2 SSX1 STAG2 STAT1 STAT3 STAT4 STK11 STMN1 SUV39H2 SYK TBL1XR1 TCF3 TCF7L1 TCL1B TET2 TFDP1 TGFB1 TGFB2 TGFB3 TGFBR2 THBS1 THBS4 THEM4 TIAM1 TLK2 TLR2 TLR4 TLX1 TMPRSS2 TMUB2 TNC TNF TNFAIP3 TNFRSF10A TNFRSF10B TNFRSF10C TNFRSF10D TNFSF10 TNN TNR TP53 TPO TRAF7 TRIM39 TSC1 TSHR TSLP TSPAN7 TTC31 TTK U2AF1 UBB UBE2T USP39 UTY VEGFA VEGFC VEGFD VHL VPS33B WEE1 WIF1 WNT10A WNT10B WNT11 WNT16 WNT2 WNT2B WNT3 WNT4 WNT5A WNT5B WNT6 WNT7A WNT7B WT1 XPA XRCC4 ZBTB16 ZBTB32 ZC3H14 ZIC2 ZKSCAN5 ZNF143 ZNF346 ZNF384

Column: Table_7.xlsx-Sheet1-names
Caption: Click here for additional data file
Genes (104): ADCYAP1R1 ADRB2 AGTR1 AHNAK ANGPT1 ANGPTL1 ANGPTL5 ANGPTL7 AR AVPR1B BIRC5 BMP2 BMP3 CCL14 CCL21 CCL23 CCL28 CD209 CD22 CHGA CHGB CHP2 CMA1 CMTM5 CR2 CSRP1 CTSG CXCL12 CYSLTR1 DES ELANE ESM1 FABP4 FABP6 FGF10 FGF2 FGF7 FGFR2 FLT3 GCG GDNF GHR GLP2R GREM2 GUCA2A HSPA2 IFITM1 IGF1 IL1R2 IL6R INSL5 LCN6 LEP LIFR MAPT MASP1 MSTN NGFR NOS1 NPPC NPR1 NR3C1 NR3C2 NR4A2 NR4A3 NRG2 OGN PAK3 PCSK2 PDGFRL PENK PGR PIK3CG PMP2 PPY PRKCB PTH1R PTN PYY RORB RXRG S100B SCG2 SEMA3E SEMA3G SEMA6A SFTPA1 SFTPD SHC4 SLC22A17 SLIT2 SPINK5 SST STAB2 TACR1 THRB TLR7 TNF TNFRSF13B TNFSF8 TPM2 UCN3 VIP VIPR2
